Source: Rummagene, which extracts columns of genes from supplementary tables. Genes are given as human symbols even where the study used another organism, and not in the table's order.

Genes (179): DDRGK1, ACTR3, TMEM43, TOR1AIP1, TOR1AIP2, CTNND1, ESYT1, STIM2, LSR, TMED8, JPT1, MTDH, SQSTM1, CTTN, CTNNB1, TMPO, BCL2L13, SLC19A1, NAPA, EMC1, TMEM205, SLC39A14, BRCC3, UBB, HSD17B7, PEX19, RAD23B, USP33, RTN1, VTI1B, SLC7A5, EMD, TEX264, TAPT1, NDUFB9, MOSPD2, PDLIM1, SSR3, USP5, ZFAND6, MAVS, LBR, CHMP4B, AKAP12, DNAJC11, CTNNA1, NDUFB1, SNAP29, ATP2B4, SLC27A4, TOMM40, AUP1, ATF6, EPS15L1, NEO1, SEC24C, ZFYVE16, UBQLN1, ADAM9, GAPVD1, AMFR, SEC23A, KLRG2, STX17, LMBR1, SNX2, HMOX2, MAGT1, SPART, HACD3, WDR44, STX5, ESYT2, DSG2, NDUFB4, RDX, VDAC1, SAMM50, RTN4, SCRIB, ANKRD13A, DPM1, PSMB1, NDRG3, LEMD3, CDC42, MARCKSL1, ABRAXAS2, EPB41, CDKAL1, VCP, ATP2B1, GANAB, TMED9, OCLN, GORASP2, EPB41L3, EZR, RABL3, RHOA, SUN2, PIP5K1A, APPL1, TOLLIP, STX8, SLC3A2, SCYL1, RAB33B, PSMA1, RETREG3, VDAC3, SNX6, TBC1D15, TMED10, CERS2, OSBPL9, ANKLE2, RUFY1, CNP, SLC16A10, PDZD8, ADAM17, CNNM3, SEC11A, GOLM1, VDAC2, CYB5B, ERBIN, NDUFB11, GMNN, ALCAM, DPYSL5, ROBO1, OCIAD1, PKN2, ACBD3, WRNIP1, SAAL1, RALA, RTN3, MSN, HSPA4, UQCRH, ATP11C, CDCA3, SPAG9, EMC2, TBC1D10B, NHERF1, SEC62, JUP, NDUFB3, RAB3GAP1, ITGB1, TOM1, UBQLN2, UBE4A, TMEM109, STIM1, SNAP23, EPB41L2, IFNGR1, YIF1A, YWHAH, ZMPSTE24, OSBPL11, EPS15, SCD, SLK, ITCH, SSR1, CNOT12, NIPSNAP2, STK10, PTK7, SLC12A2, LMAN1, CPD, NDRG1
Column: mmc2.xlsx-Sheet1-Unnamed_2
Caption: See also Figure S5 and **Table S2**  Table S2. List of PR-Ubiquitinated Substrates from Cells Infected with Legionella Strains, Related to Figure 4Mass spectrometry results showing consistently significantly enriched proteins from Legionella infection

Paper: PMC6941232
